Paper: PMC6265481
Source: Rummagene, which extracts columns of genes from supplementary tables. Genes are given as human symbols even where the study used another organism, and not in the table's order.

Column: fgene-09-00559.nxml--Gene
Caption: the candidate genes during different Carnegie stages of human heart development using microarray (Table **3**)  Expression patterns of candidate genes in human embryonic hearts at different time pointsGAPDHPCSK7RRP7ASERHLTARPTTNSERHL2NBPF3
Genes (7): NBPF3 GAPDH RRP7A PCSK7 TARP SERHL2 TTN
